Source: Rummagene, which extracts columns of genes from supplementary tables. Genes are given as human symbols even where the study used another organism, and not in the table's order.

Genes (20): ABCB9 ACTC1 ACTN2 AKR1B1 AKT1 APC ARAF ARHGAP35 ARID1A ARID2 ATF2 ATM BRAF CCND1 CDH18 CDK12 CDKN1B CDKN2A CGREF1 CMTR2
Column: EVA-13-1550-s005.xlsx-LUAD_drivers-Table_S1_LUAD-specific_driver_genes_Lawrence_2014_Berger_2016_Martincorena_2017_Bertrand_2018_Bailey_2018
Caption: genes (Bailey et al., 2018; Lawrence et al., 2014; Martincorena et al., 2017) (Table **S1**)  Table S1‐S2  Click here for additional data file

Genes (20): ACKR1 ATPSCKMT CTNNB1 DCAF8 DOK1 EGFR EPHB1 ERBB2 ERBB4 FAT1 FBXW7 FCGR3B FGFR1 FGFR3 FLT1 GPR137B HAVCR2 HOXB3 IDH2 IKBKB
Column: EVA-13-1550-s005.xlsx-LUAD_drivers-Unnamed_1
Caption: genes (Bailey et al., 2018; Lawrence et al., 2014; Martincorena et al., 2017) (Table **S1**)  Table S1‐S2  Click here for additional data file

Genes (20): IQGAP2 KEAP1 KMT2C KRAS LAMA4 LYN MAP2K1 MAPK7 MAX MDM2 MET MGA MSH2 MYC MYH2 NBPF1 NEB NF1 NFE2L2 NRAS
Column: EVA-13-1550-s005.xlsx-LUAD_drivers-Unnamed_2
Caption: genes (Bailey et al., 2018; Lawrence et al., 2014; Martincorena et al., 2017) (Table **S1**)  Table S1‐S2  Click here for additional data file

Genes (20): NRXN1 NTRK1 PAK3 PIK3CA PIK3CG PIK3R3 POLR3B PPP2R1A PRKCG PRKD1 PTEN PTK2 PTK2B PTPN11 PTPRC RASGRF2 RB1 RBM10 RBM45 RIMS2
Column: EVA-13-1550-s005.xlsx-LUAD_drivers-Unnamed_3
Caption: genes (Bailey et al., 2018; Lawrence et al., 2014; Martincorena et al., 2017) (Table **S1**)  Table S1‐S2  Click here for additional data file

Genes (20): RIT1 RYR2 SERPINB5 SETD2 SLC4A5 SMAD4 SMARCA4 STC2 STK11 STX2 SVEP1 TERT TNC TNR TP53 TP73 TPK1 U2AF1 USF2 ZBTB24
Column: EVA-13-1550-s005.xlsx-LUAD_drivers-Unnamed_4
Caption: genes (Bailey et al., 2018; Lawrence et al., 2014; Martincorena et al., 2017) (Table **S1**)  Table S1‐S2  Click here for additional data file

Genes (12): ADCY2 ANAPC5 ANK2 APC ARHGAP35 ARID1A ASXL1 ATM B2M BRAF BRCA1 CAD
Column: EVA-13-1550-s005.xlsx-LUSC_drivers-Table_S2_LUSC-specific_driver_genes_Lawrence_2014_Berger_2016_Martincorena_2017_Bertrand_2018_Bailey_2018
Caption: genes (Bailey et al., 2018; Lawrence et al., 2014; Martincorena et al., 2017) (Table **S1**)  Table S1‐S2  Click here for additional data file

Genes (12): CBL CBLB CDKN2A CREBBP CSMD3 CUL3 ECT2 EGFR EP300 EPB41L3 ERBB4 FAT1
Column: EVA-13-1550-s005.xlsx-LUSC_drivers-Unnamed_1
Caption: genes (Bailey et al., 2018; Lawrence et al., 2014; Martincorena et al., 2017) (Table **S1**)  Table S1‐S2  Click here for additional data file

Genes (12): FBXW7 FGFR2 FGFR3 FLT1 FN1 FYN HCN1 HLA-A HRAS KDM6A KEAP1 PATJ
Column: EVA-13-1550-s005.xlsx-LUSC_drivers-Unnamed_2
Caption: genes (Bailey et al., 2018; Lawrence et al., 2014; Martincorena et al., 2017) (Table **S1**)  Table S1‐S2  Click here for additional data file

Genes (11): KLF5 KMT2D MAP3K13 MYH2 NF1 NFE2L2 NOTCH1 NSD1 PDGFRA PDGFRB PDYN
Column: EVA-13-1550-s005.xlsx-LUSC_drivers-Unnamed_3
Caption: genes (Bailey et al., 2018; Lawrence et al., 2014; Martincorena et al., 2017) (Table **S1**)  Table S1‐S2  Click here for additional data file

Genes (12): PIK3C2B PIK3CA PIK3CG PRKCA PRKD1 PTEN PTK2 PTPRC RASA1 RB1 RUNX1T1 RYR2
Column: EVA-13-1550-s005.xlsx-LUSC_drivers-Unnamed_4
Caption: genes (Bailey et al., 2018; Lawrence et al., 2014; Martincorena et al., 2017) (Table **S1**)  Table S1‐S2  Click here for additional data file

Genes (9): SERPINB13 SMARCC2 STK11 TENM4 TIAM1 TNKS TNR TP53 UBR5
Column: EVA-13-1550-s005.xlsx-LUSC_drivers-Unnamed_5
Caption: genes (Bailey et al., 2018; Lawrence et al., 2014; Martincorena et al., 2017) (Table **S1**)  Table S1‐S2  Click here for additional data file

Paper: PMC7484830
